Paper: PMC12302688
Source: Rummagene, which extracts columns of genes from supplementary tables. Genes are given as human symbols even where the study used another organism, and not in the table's order.

Column: 12957_2025_3957_MOESM1_ESM.docx-2-SYMBOL
Genes (17): ATF5, BCL3, CASZ1, ERGIC1, ETV3, FCN1, FOXK1, LRCOL1, METRNL, MROH5, MYMK, NBL1, NFATC1, PRDM7, PRR23E, TRPM4, ZAN

Column: 12957_2025_3957_MOESM1_ESM.docx-3-SYMBOL
Genes (12): ATF5, CASZ1, CCSAP, CDC16, CDK5RAP2, MEGF9, NBL1, PKP3, RNF2, SFN, SIAH3, ZNF154
